Paper: PMC3152464
Source: Rummagene, which extracts columns of genes from supplementary tables. Genes are given as human symbols even where the study used another organism, and not in the table's order.

Column: v1.xml-TABLE_1-Gene_symbol
Genes (10): CXCL6, F2RL1, CXCL8, CNDP2, KIF3B, ACTB, STC2, PDXK, FURIN, SLC11A2

Column: v1.xml-TABLE_2-Gene_symbol
Genes (29): FURIN, RASSF2, ANXA10, ENTPD6, AVL9, ATP5MJ, ACVR1B, CXCL8, GRINA, SYT1, GALNT12, NPTX1, RAP2C, GREM1, PTGS2, CXCL1, CXCL6, CNDP2, PDXK, F2RL1, STC2, KIF3B, MICB, STC1, KCNK3, MED16, SLC11A2, ADAM12, PTHLH
